Paper: PMC7305201
Source: Rummagene, which extracts columns of genes from supplementary tables. Genes are given as human symbols even where the study used another organism, and not in the table's order.

Column: 41598_2020_Article_67075.nxml--Symbol
Caption: the number of associated microbial metabolites. The top 20 genes are shown in Table **3**  Top 20 human genes ranked by the number of associated microbial metabolitesTSPOODC1ACACAGSRACACBF2DPYDTYRUPP2SORD
Genes (9): ALB CAT DECR1 GLUL GUSB PRDM10 TALDO1 TMPRSS11D UMPS

Column: 41598_2020_Article_67075.nxml--Symbol_1
Genes (10): ACACA ACACB DPYD F2 GSR ODC1 SORD TSPO TYR UPP2
